Paper: PMC11031427
Gene lists read by software from the paper's tables and supplementary files (Rummagene). Names were converted to human gene symbols, whatever the organism studied; row order is not kept.

Column: mmc1.pdf-0-Unnamed_1; mmc4.pdf-37-Unnamed_1
Genes (39): A2M ABI3BP ADAMTSL4 ANPEP ASCL2 BDKRB1 C16orf89 CCBE1 COXFA4L3 CSMD1 ECM1 GAD1 GDA GZMB HAVCR2 HTR2A IGFBP3 IL13RA2 IL33 LEPR MT4 NLRP2 ODAPH P2RY6 PRG4 PRSS22 PRSS3 RNF125 RSAD2 RTN4RL2 SCRT1 SERPINA3 SERPINB2 SPRR2E SPRR2G SYT5 TGM1 TMPRSS11B WT1

Column: mmc1.pdf-0-Unnamed_3; mmc4.pdf-37-Unnamed_3
Genes (40): ATP1A3 B3GALT4 C1R C1S C3 CA12 CADM2 CDH17 CFH CPM DDX60 DEFB136 DISP2 ELFN1 FIBCD1 GBP4 GBP7 HLA-E IFIT1B MAN1A1 MUC13 NPY1R OASL PRL RARB RDH10 REPS2 RNF183 SDC1 SEMA4F SFRP4 SHC2 SIGLEC15 SPRR1A SULF1 TNFRSF9 VEGFD VIPR1 XDH ZBP1

Column: mmc1.pdf-0-Unnamed_5; mmc4.pdf-37-Unnamed_5
Genes (40): ACKR3 ADORA2B BMP1 C1QL3 CD244 CDKL2 CP EGR2 ENPP2 ESPN FAM78B GARNL3 GLIS1 GLIS3 HSD3B7 IL13RA1 INHBB KCNAB2 LIPC LXN MAP3K8 MMP16 MNDA MXD1 OIT3 PCDH9 PRRT4 PTGER4 PTPRK PXYLP1 RASL11A RCAN2 SHANK2 SLC44A5 SNCB SOCS3 TMEM45A TUBB4A USH2A WNT11

Column: mmc1.pdf-0-Unnamed_7; mmc4.pdf-37-Unnamed_7
Genes (40): AMPD3 BEAN1 C1RL CACNB2 CASP12 CD53 CNTNAP1 CXCL1 CYP26B1 EMILIN1 FBLN2 FBXO32 GBP2 GJA1 GLS2 GREM2 HBEGF HCN1 HTR1B IFIT3 LENG9 NOS2 OLFML3 PDPN PLAT PLOD3 PPP2R2B PRDM1 PTK2B SAMHD1 SEC14L2 SERPINE1 SLC2A13 SLN SPHK1 STAT5A STING1 TM4SF1 TNFRSF10C ZNF618
